Paper: PMC11492794
Source: Rummagene, which extracts columns of genes from supplementary tables. Genes are given as human symbols even where the study used another organism, and not in the table's order.

Column: 12885_2024_13034_MOESM1_ESM.docx-0-AKT
Genes (6): ALK, EGFR, DDR2, CTNNB1, BRAF, CDKN2A

Column: 12885_2024_13034_MOESM1_ESM.docx-0-ERBB2
Genes (6): H3-3A, HRAS, FGFR2, FGFR3, ERBB4, H3C2

Column: 12885_2024_13034_MOESM1_ESM.docx-0-IDH1
Genes (6): KIT, IDH2, NRAS, MAP2K1, MET, KRAS

Column: 12885_2024_13034_MOESM1_ESM.docx-1-AKT1
Genes (12): FGFR2, BRAF, EGFR, FGFR3, CTNNB1, AKT2, AR, ALK, FGFR1, FGFR4, ESR1, ERBB2

Column: 12885_2024_13034_MOESM1_ESM.docx-1-FH
Genes (12): IDH1, KIT, JAK1, KRAS, IDH2, NOTCH1, MET, JAK2, HRAS, MAP2K1, H3-3B, KEAP1

Column: 12885_2024_13034_MOESM1_ESM.docx-1-NOTCH2
Genes (11): PTEN, NTRK3, PIK3R1, RB1, NRG1, NOTCH3, NTRK2, ROS1, NRAS, NTRK1, PDGFRA

Column: 12885_2024_13034_MOESM1_ESM.docx-1-STK11
Genes (6): VHL, TP53, TSC1, TP63, TSC2, TP73

Column: 12885_2024_13034_MOESM1_ESM.docx-3-ABL1
Genes (28): BCL2L2, BCL2L1, AKT2, ATM, ARFRP1, ALK, AKT3, BAP1, ALOX12B, AKT1, AURKA, ARID1A, BCOR, BCORL1, BARD1, AR, AURKB, APC, AMER1, AXL, AXIN1, ATRX, ASXL1, ARAF, ACVR1B, BCL2, BCL6, ATR

Column: 12885_2024_13034_MOESM1_ESM.docx-3-BRAF
Genes (28): CARD11, CD22, CBL, CD274, BRIP1, CCND2, CBFB, CCND1, CDC73, BTK, CD79B, CDK6, BRCA1, EMSY, CD79A, BRCA2, CCNE1, CDK4, CDK8, BRD4, CASP8, CCND3, CALR, BTG1, BTG2, CDK12, CDH1, CD70

Column: 12885_2024_13034_MOESM1_ESM.docx-3-CDKN1A
Genes (28): CDKN2B, DOT1L, CDKN1B, EGFR, CXCR4, CIC, CSF3R, DDR2, EED, DIS3, CYP17A1, CTNNB1, CUL3, CSF1R, DDR1, CDKN2C, CTCF, EP300, CEBPA, DAXX, DNMT3A, CUL4A, CREBBP, CHEK1, CDKN2A, CRKL, CHEK2, CTNNA1

Column: 12885_2024_13034_MOESM1_ESM.docx-3-EPHA3
Genes (28): ERBB4, FGFR2, FANCG, FGF23, FGF4, ERBB2, EZH2, FGF12, FGF6, ERG, ERRFI1, FBXW7, FGF3, FANCA, FGF10, FAS, TENT5C, EPHB1, ERBB3, FGF14, EPHB4, ERCC4, ESR1, FANCL, FANCC, FGF19, FGFR3, FGFR1

Column: 12885_2024_13034_MOESM1_ESM.docx-3-FGFR4
Genes (28): HGF, H3-3A, GATA4, IDH2, HRAS, GNA11, FLCN, GABRA6, IKBKE, GNAQ, GRM3, FLT3, HSD3B1, FLT1, GNA13, ID3, IGF1R, FH, GNAS, GATA6, FUBP1, IDH1, HNF1A, GID4, FOXL2, HDAC1, GSK3B, GATA3

Column: 12885_2024_13034_MOESM1_ESM.docx-3-IKZF1
Genes (28): KDM6A, IRS2, KDM5A, KIT, KDR, LYN, KRAS, INPP4B, MAF, IRF2, MAP2K2, KLHL6, KMT2D, MAP2K4, JAK1, MAP3K13, JUN, MAPK1, KEAP1, JAK2, KMT2A, LTK, KDM5C, MAP3K1, KEL, MAP2K1, IRF4, JAK3

Column: 12885_2024_13034_MOESM1_ESM.docx-3-MCL1
Genes (28): MEF2B, MED12, MDM2, MUTYH, NFKBIA, MERTK, MET, MTOR, NFE2L2, MST1R, MYC, MRE11, MDM4, MYD88, MSH6, MEN1, MKNK1, MPL, MLH1, MITF, NBN, MYCL, MTAP, MSH2, MSH3, MYCN, NF2, NF1

Column: 12885_2024_13034_MOESM1_ESM.docx-3-NKX2-1
Genes (28): PRKN, NOTCH2, PDGFRA, NRAS, NPM1, PARP1, PALB2, PDCD1LG2, PIK3CA, PDK1, NTRK1, PARP3, NTRK2, NOTCH3, PAX5, PIM1, PIK3R1, PDCD1, PDGFRB, PIK3C2B, PBRM1, PIK3CB, P2RY8, NT5C2, NOTCH1, NTRK3, PIK3C2G, PARP2

Column: 12885_2024_13034_MOESM1_ESM.docx-3-PMS2
Genes (28): PRKCI, RBM10, RB1, PTPRO, RARA, RAF1, RAD51B, RAD52, PTCH1, RAC1, POLE, POLD1, RICTOR, REL, RAD51, PPP2R2A, RET, PRDM1, QKI, PTPN11, RAD51C, PRKAR1A, RAD21, RAD51D, PPARG, RAD54L, PPP2R1A, PTEN

Column: 12885_2024_13034_MOESM1_ESM.docx-3-RNF43
Genes (28): SOCS1, SDHA, SMO, SDHD, SMAD4, SOX9, SPOP, ROS1, SMARCB1, SYK, SOX2, STAG2, SMAD2, SPEN, STK11, SUFU, SDHB, RPTOR, STAT3, TEK, SMARCA4, SDHC, SF3B1, SRC, SGK1, SNCAIP, SETD2, TBX3

Column: 12885_2024_13034_MOESM1_ESM.docx-3-TET2
Genes (18): TSC1, TGFBR2, VHL, U2AF1, ZNF217, TP53, NSD3, XRCC2, TSC2, ZNF703, TIPARP, WT1, TNFAIP3, TNFRSF14, VEGFA, TYRO3, XPO1, NSD2

Column: 12885_2024_13034_MOESM1_ESM.docx-5-ABL1
Genes (34): PRKN, CDKN2C, PDGFRB, FGFR4, MSH6, RICTOR, NPM1, SF3B1, KMT2A, TNFRSF14, SYK, POLD1, EPHB4, MAP3K1, CCND2, TENT5C, WT1, AURKB, AR, HDAC1, JUN, CDH1, NBN, DDR2, PTEN, BTK, FGF14, MERTK, RAD51D, CTCF, SOX2, BCOR, GATA4, IKBKE

Column: 12885_2024_13034_MOESM1_ESM.docx-5-ACVR1B
Genes (34): KMT2D, CDK12, MAP3K13, GATA6, DIS3, SOX9, FGF19, FH, KDM5A, PARP1, POLE, NF1, SGK1, PDK1, HGF, PTPN11, CTNNA1, CCND3, RAD52, TP53, CEBPA, ARAF, FANCA, MET, XPO1, BCORL1, ERBB2, TBX3, IKZF1, AXIN1, EMSY, NRAS, RNF43, MST1R

Column: 12885_2024_13034_MOESM1_ESM.docx-5-AKT1
Genes (34): KRAS, PTPRO, NSD3, ROS1, DNMT3A, MAPK1, INPP4B, TEK, BRAF, CDK4, AXL, XRCC2, NF2, PPARG, ERBB3, MTAP, GID4, SMAD2, MITF, FGF23, RAD54L, CCNE1, ARFRP1, HNF1A, GNA11, CHEK1, FLCN, KDM5C, PARP2, FANCC, SPEN, CTNNB1, PIK3C2B, TSC1

Column: 12885_2024_13034_MOESM1_ESM.docx-5-AKT2
Genes (32): KDM6A, CD22, BRCA1, ERBB4, NFE2L2, CUL3, RPTOR, CHEK2, DOT1L, TSC2, SPOP, FGF3, FANCG, GNA13, FLT1, BAP1, MKNK1, CALR, LTK, QKI, PPP2R1A, ARID1A, MCL1, HRAS, MTOR, CDK6, PIK3C2G, IRF2, SMAD4, PARP3, NT5C2, ZNF217

Column: 12885_2024_13034_MOESM1_ESM.docx-5-AKT3
Genes (34): SMARCA4, ASXL1, PIK3CA, ERCC4, BARD1, RAC1, TYRO3, CUL4A, NFKBIA, PPP2R2A, MLH1, SDHA, TERT, HSD3B1, FANCL, MDM2, GNAQ, CD274, ZNF703, NTRK1, CDK8, LYN, IRF4, CIC, CARD11, RARA, BRCA2, PAX5, KDR, FGF4, MUTYH, EED, FLT3, SRC

Column: 12885_2024_13034_MOESM1_ESM.docx-5-ALK
Genes (33): RAD21, ATM, NKX2-1, STAG2, MPL, RB1, CD70, FGF6, MAF, ERG, EGFR, BCL2, PBRM1, CASP8, BRD4, TET2, ID3, FAS, U2AF1, GNAS, CDKN1A, PRDM1, IRS2, SMARCB1, NTRK2, FOXL2, MDM4, MYC, CXCR4, CREBBP, KEAP1, PIK3CB, SDHB

Column: 12885_2024_13034_MOESM1_ESM.docx-5-ALOX12B
Genes (33): RBM10, MRE11, CYP17A1, SMO, KEL, PRKAR1A, MAP2K1, SDHC, ATR, CD79A, PDCD1, IDH1, MED12, GRM3, EP300, MYCL, FBXW7, ERRFI1, RAD51, FUBP1, TGFBR2, STAT3, CDKN1B, BRIP1, CRKL, VEGFA, FGFR1, JAK1, CBFB, NOTCH1, BCL2L1, PIK3R1, NTRK3

Column: 12885_2024_13034_MOESM1_ESM.docx-5-AMER1
Genes (33): ESR1, MAP2K2, NOTCH2, EPHA3, ATRX, PRKCI, CD79B, CSF1R, PDCD1LG2, FGFR2, GSK3B, CDKN2A, REL, MSH2, PIM1, RAD51B, IDH2, P2RY8, FGF10, MEF2B, KIT, BCL2L2, TIPARP, SNCAIP, BTG1, MYCN, JAK2, SDHD, VHL, STK11, CBL, DAXX, GABRA6

Column: 12885_2024_13034_MOESM1_ESM.docx-5-APC
Genes (33): CDKN2B, SETD2, JAK3, MAP2K4, CSF3R, GATA3, BCL6, NSD2, FGFR3, PMS2, H3-3A, CDC73, NOTCH3, TNFAIP3, MYD88, RAD51C, SUFU, MEN1, EZH2, IGF1R, SOCS1, RET, FGF12, BTG2, PTCH1, EPHB1, CCND1, AURKA, KLHL6, MSH3, DDR1, PDGFRA, PALB2

Column: 12885_2024_13034_MOESM1_ESM.docx-6-ABL1
Genes (43): KDM6A, PDGFRB, FOXO3, CDKN2A, PTPN2, TAF1, FGF14, BIRC3, S1PR2, FANCE, ZNF217, VHL, STAG2, SOCS1, HDAC4, PAX5, CKS1B, ETS1, CTNNB1, IL7R, MAP2K4, SGK1, CD79A, MED12, EPHA3, MYCN, RB1, LEF1, MPL, GNA12, CILK1, NKX2-1, DTX1, TRAF3, NTRK2, ATM, BTK, BARD1, CCND2, APH1A, JAK2, POT1, FGFR4

Column: 12885_2024_13034_MOESM1_ESM.docx-6-ACTB
Genes (44): TBL1XR1, ATR, LRP1B, CPS1, HDAC7, GNA13, BCL10, MYD88, STAT3, CD79B, CUX1, TRAF5, BLM, ETV6, EPHA5, NTRK3, DUSP2, ID3, ZNF24, NOD1, BTLA, JAK3, MAP3K1, MRE11, KDR, PBRM1, FOXP1, SMAD2, TNFAIP3, MEF2B, PTPN6, FHIT, FGF19, RELN, CCND3, INHBA, SOCS2, CDKN2B, AR, FANCF, PPP2R1A, WDR90, SDHA, PDK1

Column: 12885_2024_13034_MOESM1_ESM.docx-6-AKT1
Genes (45): FLCN, TSC1, H2BC11, CREBBP, NOTCH1, FANCG, SMAD4, GNAQ, LRRK2, EMSY, CXCR4, PHF6, MYO18A, NSD2, IDH1, ZNF703, ATRX, BCL11B, NUP93, MAP3K14, FGF23, PTPRO, TCF3, MSH2, TNFRSF11A, ARAF, PRDM1, SOCS3, CDKN2C, RET, JARID2, DUSP9, BRAF, CDC73, CCNE1, HGF, MEF2C, EPHA7, KEAP1, STAT4, SDHB, PC, FRS2, INPP4B, EXOSC6

Column: 12885_2024_13034_MOESM1_ESM.docx-6-AKT2
Genes (44): NOTCH2, TNFRSF14, CEBPA, TCL1A, EBF1, RHOA, H1-2, BRCA1, EPHB1, BCL2, IDH2, FLT1, MEN1, JUN, SDHC, EZH2, SMARCA1, CCT6B, DAXX, NUP98, ARFRP1, CRKL, H2BC12, CCN6, GADD45B, GNAS, MAF, FANCL, PIK3CA, NCOR2, RAD21, FGF3, MSH3, INPP5D, TSC2, AURKA, PRKAR1A, SOX10, STAT5A, CAD, KIT, PCBP1, MAP3K6, CDH1

Column: 12885_2024_13034_MOESM1_ESM.docx-6-AKT3
Genes (44): ERBB2, BCL2L2, P2RY8, MSH6, RICTOR, KLHL6, TNFRSF17, PIK3CG, MAFB, NPM1, TET2, ECT2L, FLT3, TSHR, H2BC17, CHN1, DDR2, GATA1, H1-3, FGF4, SMARCA4, STAT5B, CHD2, MAP3K7, RAD50, MET, CD22, FAF1, SOX2, PRKDC, CRLF2, BRCA2, CALR, IRF1, NCSTN, CDK12, FAS, IGF1R, ADGRA2, SDHD, WT1, AURKB, PCLO, KAT6A

Column: 12885_2024_13034_MOESM1_ESM.docx-6-ALK
Genes (44): PRSS8, IRF4, NRAS, RNF43, PDCD1, MTOR, MAGED1, H3C2, BCL6, XBP1, STAT6, FBXO11, GATA2, AXIN1, KMT2A, CSF1R, TUSC3, TENT5C, CD274, TOP1, SMARCB1, RAD51, SERP2, CARD11, FLT4, SPEN, ARID1A, PIK3R1, CDK4, H1-4, TGFBR2, KDM2B, BRD4, ERBB3, IKBKE, PAG1, GRIN2A, MIB1, EED, MAPK1, DDX3X, CHEK1, NF1, FGF6

Column: 12885_2024_13034_MOESM1_ESM.docx-6-AMER1
Genes (44): CDK6, CBFB, FGFR1, PAK3, FLYWCH1, KDM4C, MCL1, GATA3, TYK2, TP53, AXL, HNF1A, DNM2, IKZF1, BCL7A, PIK3R2, EGFR, SPOP, FANCA, TLL2, KMT2C, SMC1A, BRIP1, RAF1, ROS1, ERBB4, NSD1, CHEK2, MUTYH, NF2, IRF8, MITF, GSK3B, SETBP1, MALT1, ARID2, PDCD11, H2AC6, FBXO31, STK11, XPO1, PTCH1, CD36, CSF3R

Column: 12885_2024_13034_MOESM1_ESM.docx-6-ASMTL
Genes (44): B2M, MDM2, PALB2, TP63, GID4, FGFR2, IKZF2, BRSK1, FANCC, DNMT3A, CD58, U2AF1, HRAS, GTSE1, MYC, ERG, SUFU, BCOR, CDC50A, KDM5A, IRS2, RARA, FOXL2, SETD2, FBXW7, MKI67, MAP2K1, CTCF, CBL, SMC3, PTEN, CDK8, CIC, SRC, ELP2, YY1AP1, NT5C2, NFE2L2, PDCD1LG2, H2AC11, RPTOR, ZRSR2, KMT2D, PIM1

Column: 12885_2024_13034_MOESM1_ESM.docx-6-APC
Genes (43): RASGEF1A, MDM4, NTRK1, BAP1, SF3B1, EP300, CTNNA1, JAK1, PDGFRA, PASK, DOT1L, KRAS, CDKN1B, PLCG2, FOXO1, RUNX1, CIITA, ZMYM3, FGFR3, KDM5C, H2AC16, ASXL1, TRAF2, ESR1, BCORL1, GNA11, MYCL, SMO, HDAC1, MLH1, PTPN11, HSP90AA1, FGF10, CCND1, SRSF2, SUZ12, FANCD2, IKZF3, MAP2K2, BTG2, CD70, NFKBIA, U2AF2

Column: 12885_2024_13034_MOESM1_ESM.docx-8-ABI1
Genes (28): NFKB2, TFG, PER1, ETV1, IL21R, NSD3, CLTC, TAF15, CCND3, MLLT3, MAF, NUMA1, ARHGEF12, PAX7, CEP43, SNX29, FSTL3, KDSR, TPM3, MYC, BRAF, RARA, CTNNB1, ELL, PRDM16, RUNX1T1, BCL11B, HOXC13

Column: 12885_2024_13034_MOESM1_ESM.docx-8-ABL1
Genes (29): ETV4, TPM4, CLTCL1, YPEL5, ELN, FUS, NIN, SRSF3, PRRX1, RUNX2, BCL2, RBM15, AFDN, ARID1A, KIF5B, HLF, TFPT, MAFB, FGFR2, HOXD11, BTG1, TAL1, CD274, DDIT3, PBX1, MYH11, NUP214, PHF1, IL3

Column: 12885_2024_13034_MOESM1_ESM.docx-8-ABL2
Genes (29): BCL3, NOTCH1, MYH9, ARNT, IRF4, PCM1, TFRC, HOXD13, ETV5, DDX10, FGFR3, CAMTA1, EML4, CNTRL, CDK6, PICALM, PSIP1, NUP98, ZBTB16, MLLT6, HMGA1, TAL2, RET, TRIM24, GAS7, KMT2A, MALT1, SEC31A, SS18

Column: 12885_2024_13034_MOESM1_ESM.docx-8-ACSL6
Genes (28): ETV6, LASP1, ZMYM2, NPM1, SSX1, MN1, TLX1, RHOH, CARS1, PTCH1, NACA, TBL1XR1, GLI1, COL1A1, EP300, HMGA2, ITK, TRIP11, ASXL1, CDX2, BCL6, SEPTIN5, DDX6, FLI1, PCSK7, PIM1, HSP90AA1, NUTM2A

Column: 12885_2024_13034_MOESM1_ESM.docx-8-AFF1
Genes (28): SEPTIN6, CBFA2T3, GMPS, BCL7A, MECOM, EPOR, DEK, TCF3, CHIC2, ZNF384, FNBP1, OMD, ATF1, LCP1, EWSR1, SSX2, JAK1, NR4A3, MNX1, PDCD1LG2, PTK7, HSP90AB1, CREB3L1, HOXA11, TLX3, RNF213, PLAG1, TTL

Column: 12885_2024_13034_MOESM1_ESM.docx-8-AFF4
Genes (29): CREB3L2, CHN1, MRTFA, SEPTIN9, ZNF521, CBFB, JAK2, GPHN, IGH, TYK2, LMO1, ROS1, FOXO1, P2RY8, DUSP22, MSI2, EPS15, ATG5, HOXA13, PML, TCL1A, FCGR2B, RABEP1, TMPRSS2, BCL9, PDE4DIP, NSD1, NCOA2, SSX4

Column: 12885_2024_13034_MOESM1_ESM.docx-8-ALK
Genes (28): MLF1, HOXA3, LMO2, IGK, EGFR, RAF1, JAK3, ERBB2, FOXO3, TNFRSF11A, PDGFB, SET, CIC, HERPUD1, TEC, CBL, BCOR, FCRL4, STAT6, MSN, CREBBP, NTRK1, ATIC, RPL22, PAFAH1B2, NDRG1, POU2AF1, USP6

Column: 12885_2024_13034_MOESM1_ESM.docx-8-ARHGAP26
Genes (26): PDGFRA, FEV, CRLF2, PAX3, PPP1CB, CCND1, NF1, RPN1, MLLT1, SH3GL1, NTRK2, CIITA, HOXA9, HEY1, LPP, RALGDS, MUC1, FOXO4, JAZF1, ERG, BCL10, IGL, EIF4A2, BCR, TOP1, TET1

Column: 12885_2024_13034_MOESM1_ESM.docx-8-GRAF
Genes (27): CCND2, PDGFRB, BIRC3, MYB, NTRK3, PAX5, LYL1, FGFR1, HOXC11, PRDM1, FOXP1, IKZF1, ELF4, SYK, RUNX1, SLC1A2, ETS1, MLLT10, RAP1GDS1, TP63, BCL11A, CLP1, KAT6A, TFE3, HIP1, NF2, CSF1
